Paper: PMC12719174
Gene lists read by software from the paper's tables and supplementary files (Rummagene). Names were converted to human gene symbols, whatever the organism studied; row order is not kept.

Column: main.nxml-Table_1-M6A
Genes (7): ALKBH5, FTO, IGFBP3, METTL14, METTL3, WTAP, YTHDF2
